Paper: PMC9099575
Gene lists read by software from the paper's tables and supplementary files (Rummagene). Names were converted to human gene symbols, whatever the organism studied; row order is not kept.

Column: cancers-14-02225.nxml--Protein
Genes (10): ATM, FATE1, GATA6, GSTP1, LEF1, PAX6, RRM1, SF1, SOAT1, TSPO
